Paper: PMC13748587
Gene lists read by software from the paper's tables and supplementary files (Rummagene). Names were converted to human gene symbols, whatever the organism studied; row order is not kept.

Column: 41467_2026_78632_MOESM3_ESM.xlsx-Supplementary_Data_11-gene
Genes (158): GDNF RIC1 LINGO2 ANKRD11 HYDIN CAPSL MAST4 ITGA1 NADK2 RNF180 FGF10 TMED7 DOCK7 CDK10 MED18 PELO RICTOR SKP2 FYB1 KGD4 PDE8B FST EPG5 ANGPTL3 WDR41 AGXT2 TTC33 RANBP3L PALM2AKAP2 CHMP1A APC KLF9 GOT2 POC5 PRLR ABCB7 WWP2 CCNO EDIL3 SERINC5 DOCK8 NSA2 PMFBP1 SV2C CPLANE1 S100Z DGKQ CCDC112 LPL TBCA FAM169A ARHGEF28 SLC30A5 EGFLAM SCAMP1 FANCA LMBRD2 CPSF6 PDCD1LG2 NIPBL ACSF3 RIPOR1 GBA2 PIK3R1 GRAMD2B DMGDH DPEP1 CORIN HTR1A SPEF2 ZFHX3 CERT1 STOML2 IL7R LHFPL2 NFAT5 SMIM15 ZDHHC15 RAD1 DMRT1 ITGA2 MTX3 TANGO6 TMEM171 CARTPT TCF25 C9 ANKDD1B TLN1 F2R PDZD2 CDK7 APBA1 ANKRD31 GCNT4 NDUFS4 ERCC8 SPIRE2 GFM2 JMY CERS6 SMARCA2 ZNF276 SMC5 LRRC70 PPIG PRUNE2 TMEM174 FRMD3 FANCG RUSC2 AMACR CENPH HOMER1 ARSB SLC1A3 NLN PGGT1B DMRT3 NOB1 ENC1 SNX18 POLK NRG1 AP3B1 MAMDC2 VPS9D1 HEXB ACO1 DIMT1 ADAMTS12 KIF2A CMYA5 PIGO SLC45A2 THBS4 IQGAP2 IPO11 PTAR1 ARHGEF39 MCIDAS ISL1 F2RL2 NDUFAF2 KANK1 HCN1 UNC13B TUBB3 CCNB1 FCHO2 DHX29 F2RL1 C1QTNF3 FASTKD1 DNAJC21 PTGER4 AGGF1 TENT2

Column: 41467_2026_78632_MOESM3_ESM.xlsx-Supplementary_Data_12-Gene_name
Genes (8): TBCA F2R SCAMP1 AP3B1 PDE8B WDR41 AGGF1 IQGAP2
